Paper: PMC7334544
Source: Rummagene, which extracts columns of genes from supplementary tables. Genes are given as human symbols even where the study used another organism, and not in the table's order.

Column: mmc6.xlsx-miRNA_linked_DEGS_upstream_reg-Upstream_Regulator
Genes (401): ABCA1, ABCB6, ABHD5, ACLY, ACOX1, ADIPOQ, ADIPOR1, AGPAT2, AHI1, AHR, AIMP2, ALDH1A1, ALDH2, ALKBH5, ANPEP, ANXA2, APBB1, APC, APOA1, APOA2, APOA4, APOB, APOE, APP, AQP1, ARAF, AREG, ARG1, ASXL1, ASXL2, ATF6, ATP7B, BAD, BCL3, BCLAF1, BFAR, BICC1, BIRC7, BMAL1, BRCA1, BRD2, BSCL2, BSG, BSN, BTRC, CALCOCO1, CARM1, CCN5, CCND3, CD38, CD44, CDC27, CDC73, CDH1, CDO1, CEBPA, CEBPB, CFTR, CHD4, CHEK1, CHMP3, CHMP6, CHUK, CIDEC, CITED1, CNOT7, CNTF, COL18A1, COL6A1, COX6A2, CPT1C, CREB1, CREBBP, CRHR1, CTBP1, CTTN, CXCL12, CYP19A1, CYP1A1, CYTL1, DAPK3, DGAT1, DGAT2, DNMT3L, DPP4, DUSP1, DYSF, E2F1, E2F4, EEF2, EGFR, EHHADH, EIF3E, EIF4E, EIF4EBP1, EIF4EBP2, EIF4H, ELOVL5, ENPP2, EP300, EPAS1, EPHB4, ERBB2, ERBB4, ERCC3, ERCC4, ERFE, ESR1, ESR2, ESRRA, ESRRG, FAM3B, FBLIM1, FBXO31, FBXO4, FFAR1, FGF19, FGF21, FGF7, FGF8, FKRP, FMO3, FOLR1, FOS, FOSB, FOSL1, FOXO1, FOXO4, FST, GH1, GHRHR, GNA12, GNRHR, GPAM, GPC3, GPD1, GPER1, GPS2, GPX1, GRIN2A, H2AZ1, HCAR1, HCN1, HDAC5, HEXIM1, HIC1, HINT1, HNF1A, HNF4A, HSD11B1, HSD17B4, HSF2, HSPA4, HSPA5, HTATIP2, HTT, IGF1, IGF1R, IGF2, IGF2BP1, IGF2R, IGFALS, IGFBP2, IGFBP5, IL10RA, IL13, IL1A, IL4, IL5, INS, INSIG1, INSIG2, INSR, IRS1, ISX, JUNB, KDM1A, KDM5A, KLF15, KLF5, KMT2A, KRAS, LAMA1, LAMP2, LDLR, LEF1, LEP, LEPR, LEPROT, LEPROTL1, LGMN, LIPE, LMX1A, LMX1B, LONP1, LPIN1, LPL, LRAT, LRRK2, MAP2K4, MAP3K1, MAP3K8, MAP4K4, MAPK8IP1, MAPK8IP2, MAPT, MC4R, MDGA2, MED1, MED13, MEMO1, MICU1, MKNK1, MLIP, MLX, MNT, MPG, MRAP2, MSTN, MTOR, MUC1, MYBL2, MYC, NASP, NDUFA13, NDUFAB1, NDUFS1, NELFB, NEUROG1, NFE2L2, NFIX, NHERF1, NHERF2, NOX1, NOX4, NPPB, NR1D1, NR1H2, NR1H3, NR1H4, NR1I2, NR1I3, NR3C1, NRF1, NRIP1, NTSR1, OGA, OMA1, P2RX4, PACSIN2, PARP2, PAX7, PCOLCE2, PDE6B, PDZK1IP1, PER3, PGR, PIKFYVE, PITX3, PKM, PKNOX1, PLAC1, PLCD4, PLD2, PLEKHM1, PLIN1, PLIN5, PML, PNPLA2, POR, POU2F1, PPARA, PPARD, PPARG, PPARGC1A, PPARGC1B, PRKAA1, PRKAA2, PRKACA, PRKCE, PRKCZ, PRKN, PRL, PSEN1, PTEN, PTGR2, PTH, PTK6, PTPRF, PTS, PYY, RABL6, RASSF8, RB1, REL, RELN, REM2, RETSAT, RICTOR, RILP, RIPK2, RNF31, RNGTT, RNMT, RORA, RORC, RPRD1B, RPTOR, RSL1D1, RXRA, RXRG, SATB1, SATB2, SCAP, SENP1, SGTA, SIRT1, SIRT6, SIRT7, SLC13A1, SLC25A13, SLC2A4, SLC30A3, SLC39A14, SLC39A4, SLC9A6, SMARCB1, SMPD3, SNCA, SNIP1, SNRPE, SNW1, SOD1, SOX11, SOX4, SOX6, SP100, SP4, SPR, SPRY1, SPRY2, SQSTM1, SREBF1, SREBF2, SRPK2, STAT5B, STAT6, STIM1, STK17A, SULT1E1, SYVN1, TAF1, TAF10, TAL1, TAP1, TAS1R3, TEAD1, TFAM, TFAP2E, TFDP1, TGFA, TMBIM6, TNF, TOB2, TP53, TP53INP1, TP63, TP73, TPH2, TRIB1, TRNAU1AP, TSC2, TTC7A, TUBB3, UBD, UBE2D3, UCP1, USF1, VCAM1, VCAN, VENTX, VHL, VPS25, WASHC1, WDFY2, WT1, ZBTB20, ZFPM1, ZGPAT, ZNF100, ZNF224, ZNF254, ZNF385B, ZNF429, ZNF43, ZNF431, ZNF528, ZNF665, ZNF708, ZNF85, ZNF91

Column: mmc6.xlsx-mRNA_only_DEGs_upstream_reg-Upstream_Regulator
Genes (102): ABCD1, ACOX1, ADIPOR2, AHR, AKR1B1, ALOX5, ATP2A2, ATP7B, BTRC, CEBPA, CPT1C, CREB3L3, CTNNB1, CYB5R4, CYP19A1, CYP1A1, CYP1A2, CYP1B1, CYP27A1, CYP7A1, CYP8B1, DGAT2, DUSP1, EHHADH, ELOVL5, ERCC1, ESR1, FABP1, FBXW7, FDFT1, FECH, FGF21, FMO3, FOXO1, GCK, GPAM, GPD1, GTF2B, HDAC3, HINT1, HNF1A, HNF4A, HSD17B4, HTT, IL1B, IL6, INSR, LAMP2, LDLR, LEP, LEPR, MACROH2A1, MAFF, MAFG, MAFK, MED1, MET, MLXIPL, NEU1, NFE2L1, NFE2L2, NPC1, NR0B2, NR1H2, NR1H3, NR1H4, NR1I2, NR1I3, NR3C1, OMA1, ONECUT1, PCK1, PLIN2, PML, PNPLA2, POR, PPARA, PPARD, PPARG, PPARGC1A, PTEN, PTGER4, RICTOR, RIPK2, RORA, RORC, RXRA, SCAP, SCP2, SLC13A1, SLC25A13, SLCO1B3, SREBF1, SREBF2, STAT6, SULT1E1, TCF7L2, THRB, TRIB1, TSC1, TXNIP, ZBTB20

Column: mmc5.xlsx-Sheet0-Unnamed_7
Genes (665): ABCD2, ABCG2, ABCG5, ABHD11, ABHD3, ABHD6, ACAA1, ACAA2, ACACB, ACAD11, ACADS, ACADSB, ACER2, ACER3, ACO1, ACOT12, ACOT7, ACOX1, ACSS2, ACSS3, ADAM11, ADD3, ADHFE1, ADIPOR1, ADSS2, ADTRP, AGPAT3, AHSA1, AKAP1, ALDH9A1, ALDOA, ALS2CL, AMIGO2, ANAPC13, ANKH, ANKRD27, ANO6, ANPEP, ANXA5, AP1S1, APMAP, APOA2, APPL1, AREL1, ARHGAP26, ARL1, ARL2, ARL8B, ARPP19, AS3MT, ASB13, ASPA, ATG12, ATOX1, ATP5MC3, ATP5MG, ATP5MJ, ATP6V0A1, ATP6V1A, ATP6V1C1, B3GALT1, BAAT, BAG2, BDH1, BDNF, BLMH, BLVRB, BOLA3, BPHL, BRI3BP, BRWD1, BSCL2, BSDC1, BSG, C11orf86, C2, C2CD2, C2orf68, C6orf89, C7orf57, CA14, CA2, CALCR, CAPRIN1, CASP9, CBFA2T3, CBR4, CC2D1B, CCDC71L, CCDC91, CCND1, CCNG2, CCT5, CD36, CDA, CDC25C, CDC34, CDC42BPA, CDC42SE2, CDO1, CELSR2, CENPV, CFI, CHCHD3, CHMP1A, CHP1, CHPT1, CISD3, CLEC14A, CLIC5, CLSTN3, CLTB, CMBL, CNP, COASY, COL12A1, COL27A1, COL4A5, COLEC12, COMMD4, COPS5, COQ2, CORO1C, COX15, COX18, COX19, COX4I1, COX6B2, COX7B, CPOX, CREG1, CRIM1, CROT, CRP, CS, CSNK1G2, CSRP2, CSTB, CTSD, CTTN, CYB5B, CYCS, CYP2U1, CYP3A5, CYP4A11, CYP4A22, CYP4V2, CYP51A1, DAB1, DCAF12, DCAKD, DCTN5, DCUN1D4, DDAH1, DDX28, DENND2B, DGKH, DHCR24, DHRS4, DHRS7B, DLAT, DLST, DNAAF9, DNAH11, DNAJA2, DNMBP, DPP7, DRAM2, DUSP19, DUSP3, DZIP3, E2F3, EAF1, ECE1, ECHDC1, EDEM1, EEF1G, EEIG1, EFNA5, EGFR, EHD4, EIF4H, ELOVL5, ENC1, ENPEP, ENPP4, ENTPD5, ERGIC1, ERN1, ESRRG, ETFA, EXOC4, EXOSC7, F11, F2, FABP2, FADS1, FADS2, FADS3, FAM107B, FAM110C, FAM185A, FANCA, FAS, FBXO25, FBXO31, FCF1, FERMT1, FEZ2, FGA, FGFR3, FITM2, FMO5, FNDC4, FSAF1, FSTL1, GALE, GALNT2, GC, GCLC, GCNT4, GDE1, GET4, GFM1, GGCT, GHITM, GHR, GLRX, GLS2, GLT1D1, GLYAT, GLYR1, GNA12, GNAS, GNPTAB, GOLM1, GOLM2, GOT2, GPAM, GPATCH2L, GPC4, GPD1L, GPLD1, GPR171, GPR39, GPX1, GRHPR, GRPEL2, GSDMD, GSTK1, GSTM4, GSTM5, GYG1, HAL, HAO1, HAPLN4, HCN3, HDDC3, HDGF, HDHD2, HFE, HIBCH, HIPK3, HMBS, HMGCS1, HPGD, HSD11B1, HSD17B11, HSD17B12, HSD3B1, HSPA4L, HSPE1, HTATIP2, IBA57, ICMT, IDE, IDH1, IDH2, IDH3B, IFITM3, IGF1, IGF2R, IGFBP4, IGSF11, IKBKG, IL13RA1, IL1RN, ILDR2, IMPACT, IMPG2, INSIG2, IQCC, IRAK1, IRF5, ITGA10, ITGA6, IVD, IYD, KCTD2, KDSR, KHDRBS3, KIAA0319L, KIF16B, KLF12, KLHL7, KMO, KNG1, KPNB1, KRT23, LACC1, LAMA3, LAMC1, LAMTOR1, LAMTOR4, LAPTM4B, LBH, LCLAT1, LCP1, LECT2, LGALS3BP, LHPP, LIFR, LIMA1, LIPE, LIPG, LOXL2, LPL, LRIG1, LRP4, LRRC20, LRRC3, LRTM1, LSM1, LY6D, LYPLAL1, M6PR, MAD2L1, MAP1LC3B, MAP9, MAPK15, MAPK9, MAPKAPK5, MAPRE3, MBNL3, MDFIC, MDH2, MED12L, MEST, MFHAS1, MFN2, MGLL, MGST1, MICOS10, MICOS13, MICU1, MIF4GD, MKNK2, MLEC, MLYCD, MMD, MMP19, MPDU1, MPP1, MRAP, MRPL13, MRPL16, MRPL17, MRPL30, MRPL41, MRPL42, MRPS2, MSMO1, MTCH2, MTM1, MTOR, MYLK2, MYO1B, MYO1C, MYO5B, NAA20, NAGK, NCALD, NCEH1, NCKAP1, NCKAP5, NDFIP2, NDRG1, NDUFA2, NDUFA3, NEB, NEK7, NETO2, NFE2L1, NFS1, NID2, NIPA1, NLN, NMNAT1, NMT2, NOL3, NPC2, NRN1, NRP2, NSFL1C, NT5DC1, NT5E, NUDT12, NUDT18, OSBPL3, P2RX5, P2RY14, PACSIN2, PAFAH2, PAH, PANK1, PAQR9, PBX1, PCSK5, PCTP, PCYOX1, PCYT1A, PDHX, PDIA6, PDK4, PEBP1, PERP, PEX1, PEX13, PEX5, PFN2, PGK1, PGRMC1, PGRMC2, PHB1, PHF1, PHF20L1, PHKB, PICALM, PIGR, PISD, PITRM1, PKDCC, PKNOX2, PLA2G6, PLAU, PMM1, PNRC1, POLE3, PPARGC1B, PPCS, PPEF2, PPM1H, PPP1CA, PPP1R10, PPP2R2D, PPP4R4, PPP6R2, PRC1, PRDX3, PRLR, PRR11, PRR16, PRXL2A, PSAP, PSAT1, PSMC1, PSMD13, PSMD5, PSMD7, PSMF1, PTCD3, PTGFRN, PTGR2, PTPMT1, PTPN4, PXDC1, RAB1B, RAB30, RAB43, RAB5IF, RAB9A, RAD23B, RAD51B, RALGAPA2, RALGPS1, RAN, RARRES1, RBBP4, RDH11, REEP5, RETSAT, RHBDD2, RHOU, RHPN2, RMDN3, RNF11, RNF144A, RNF144B, ROGDI, RPTOR, RTN4, RUFY4, SAR1B, SARAF, SCAMP5, SCARB1, SCD, SCN4A, SCN4B, SCNN1G, SDC2, SDHA, SDHD, SDR9C7, SEC14L2, SECISBP2L, SELENBP1, SEMA5B, SERPINA10, SERPINA11, SERPIND1, SERPINE2, SERPINF2, SGK2, SGPP2, SGTB, SH3BGRL2, SHCBP1, SIGMAR1, SKIL, SLA2, SLC10A1, SLC13A3, SLC15A4, SLC16A13, SLC16A5, SLC17A4, SLC18A1, SLC19A2, SLC22A25, SLC22A7, SLC25A10, SLC25A13, SLC25A17, SLC25A3, SLC25A31, SLC25A39, SLC27A4, SLC2A2, SLC30A10, SLC30A7, SLC31A1, SLC33A1, SLC35E1, SLC35E3, SLC35G1, SLC37A4, SLC39A14, SLC44A3, SLC46A3, SLC4A4, SLC52A2, SLC6A6, SMIM14, SMOC1, SMOX, SNAP29, SNX22, SNX3, SOCS4, SOD1, SPCS3, SPIN1, SPIRE1, SPON2, SQSTM1, SRGAP3, SRPK1, SSH2, ST3GAL1, STBD1, STK16, STRADB, SUCLG1, SUCLG2, SUCNR1, SULF2, SUOX, SWI5, SYTL4, TACC1, TAFA2, TBCEL, TBP, TDO2, TDRP, TENT5A, TFF3, TFPI2, TGFA, THOC6, TIMP2, TMCC3, TMEM134, TMEM135, TMEM138, TMEM167B, TMEM64, TMEM70, TMT1B, TMTC2, TOB1, TOMM7, TOR3A, TPI1, TPST1, TRAM1, TRAPPC4, TRIM2, TRIM37, TRIM6, TTC39C, TUBB4B, TXNRD1, UBE2H, UBE2L6, UBP1, UBQLN1, UCK1, UCP2, UGDH, UGT2A3, UGT2B17, UGT3A1, UHRF1, UNC119B, UNC5B, UPB1, UPF3A, UQCR11, URM1, USP14, USP22, USP5, VAPB, VLDLR, VNN1, VPS26C, VPS29, VTCN1, VWA8, WBP1L, WDR73, WDR93, WSB2, YWHAG, YWHAH, ZFAT, ZFP36L2, ZFYVE1, ZMAT3, ZMYND8, ZNF180, ZNF471, ZWILCH
